Source: Rummagene, which extracts columns of genes from supplementary tables. Genes are given as human symbols even where the study used another organism, and not in the table's order.

Genes (11): AP2A1 BAIAP2 IGF1 MTOR NTSR1 PPP2R5D RAC2 RAF1 SOX9 TPCN2 TWIST1
Column: 12864_2024_10508_MOESM3_ESM.xlsx-Sheet1-Unnamed_135

Genes (12): AP2S1 BRK1 IGF1R MGST1 MYB NTSR2 PRKACA RAP1A SEMA3B SST TRDN WNT10B
Column: 12864_2024_10508_MOESM3_ESM.xlsx-Sheet1-Unnamed_136

Genes (10): ARF1 CFL1 IGF2 NGF OPRK1 PRKACB RAP1B SEMA3F SSTR1 VDAC3
Column: 12864_2024_10508_MOESM3_ESM.xlsx-Sheet1-Unnamed_137

Genes (11): ARF4 CFL2 IKBKB NGFR NR1I3 OXT PRKCZ RASA1 SEMA4C SSTR2 VEGFC
Column: 12864_2024_10508_MOESM3_ESM.xlsx-Sheet1-Unnamed_138

Genes (11): ARFGAP2 CHRM4 IKBKG NRAS OXTR PAQR7 PSEN1 RASA2 SEMA6B SUCNR1 VEGFD
Column: 12864_2024_10508_MOESM3_ESM.xlsx-Sheet1-Unnamed_139

Genes (10): ADORA2A ARPC1B FGF10 IL12B NTF3 P2RX1 PSMC1 PTGES3 RASGRF1 TIAM1
Column: 12864_2024_10508_MOESM3_ESM.xlsx-Sheet1-Unnamed_140

Genes (10): ADORA2B ARPC3 FGF21 IL12RB1 NTRK1 P2RX3 PTGER4 RAF1 RASGRF2 TSHB
Column: 12864_2024_10508_MOESM3_ESM.xlsx-Sheet1-Unnamed_141

Genes (9): ATP2A2 CAPZA3 HRAS IL12RB2 NTRK2 P2RX4 PTGS2 RASGRP3 TSHR
Column: 12864_2024_10508_MOESM3_ESM.xlsx-Sheet1-Unnamed_142

Genes (9): AVPR1A CHMP5 IL13 LIMK1 P2RX5 PCK1 PTK2 RPS6KA1 VAV2
Column: 12864_2024_10508_MOESM3_ESM.xlsx-Sheet1-Unnamed_143

Genes (9): CHMP6 FGF10 IL15 LPAR2 P2RX6 PCK2 PXN RPS6KA2 VIP
Column: 12864_2024_10508_MOESM3_ESM.xlsx-Sheet1-Unnamed_144

Genes (9): ADCY6 CYTH3 FGF21 IL2RA MYL2 P2RX7 PDGFA RB1 RPS6KA3
Column: 12864_2024_10508_MOESM3_ESM.xlsx-Sheet1-Unnamed_145

Genes (9): ADORA2A DNM2 GRM1 IL4 P2RY10 PDGFC PFN3 RBPJ RPS6KA4
Column: 12864_2024_10508_MOESM3_ESM.xlsx-Sheet1-Unnamed_146

Genes (9): ATP1A3 EPN1 HTR2B IL4R P2RY2 PDGFD PPP1CA RELN RPS6KA5
Column: 12864_2024_10508_MOESM3_ESM.xlsx-Sheet1-Unnamed_147

Genes (9): ATP2A2 EPN3 IL6 ITPR3 P2RY4 PDGFRA PPP1CB RHEB RPS6KA6
Column: 12864_2024_10508_MOESM3_ESM.xlsx-Sheet1-Unnamed_148

Genes (8): CNGA4 GRK1 IL6R P2RY6 PDPK1 PPP1R12C RPS6KB1 RRAS2
Column: 12864_2024_10508_MOESM3_ESM.xlsx-Sheet1-Unnamed_149

Genes (9): CREB3 HRAS IL7 LTB4R2 PATE2 PGF RAF1 RPS6KB2 SOS2
Column: 12864_2024_10508_MOESM3_ESM.xlsx-Sheet1-Unnamed_150

Genes (9): CREB3L4 HSPA1L ITGA2 MCOLN1 NHERF1 PDYN PHLPP2 STK3 WASF1
Column: 12864_2024_10508_MOESM3_ESM.xlsx-Sheet1-Unnamed_151

Genes (8): GIPR ITGAV MVB12A NOS3 PENK PIK3AP1 SOS2 STK4
Column: 12864_2024_10508_MOESM3_ESM.xlsx-Sheet1-Unnamed_152

Genes (8): GRIN3B ITGB1 P2RX2 PARD6A PGRMC1 PIK3CA SPP1 STMN1
Column: 12864_2024_10508_MOESM3_ESM.xlsx-Sheet1-Unnamed_153

Genes (8): JAG1 LHB PDE1B PIK3CB PMCH RAB11A STAT1 TAB1
Column: 12864_2024_10508_MOESM3_ESM.xlsx-Sheet1-Unnamed_154

Genes (8): JAK1 PDE4A PHKG1 PIK3CD PNOC RAB35 TAB2 TBPL1
Column: 12864_2024_10508_MOESM3_ESM.xlsx-Sheet1-Unnamed_155

Genes (8): JAK2 PDE4C PIK3CG PLCD1 POMC SMURF2 TAOK1 TBPL2
Column: 12864_2024_10508_MOESM3_ESM.xlsx-Sheet1-Unnamed_156

Genes (7): JAK3 PIK3R1 PLCD3 PPP1CA SNX3 TAOK3 TCF7L2
Column: 12864_2024_10508_MOESM3_ESM.xlsx-Sheet1-Unnamed_157

Genes (8): KIF7 PKN2 PPP1CB PRL PTGER1 TCIRG1 TEK TRAF6
Column: 12864_2024_10508_MOESM3_ESM.xlsx-Sheet1-Unnamed_158

Genes (8): KITLG PPP2CA PRLHR PTK2B RAF1 TERT TGFB3 VPS26A
Column: 12864_2024_10508_MOESM3_ESM.xlsx-Sheet1-Unnamed_159

Genes (7): KNG1 PPP2CB PRSS2 RET TGFBR1 THBS1 VPS28
Column: 12864_2024_10508_MOESM3_ESM.xlsx-Sheet1-Unnamed_160

Genes (7): KRAS PPP2R2A PTAFR TGFBR2 THBS2 VDAC1 VPS37A
Column: 12864_2024_10508_MOESM3_ESM.xlsx-Sheet1-Unnamed_161

Genes (7): LAMA3 PPP2R2B PTGER3 THBS3 TRADD VEGFB VPS37C
Column: 12864_2024_10508_MOESM3_ESM.xlsx-Sheet1-Unnamed_162

Genes (5): LAMA5 PPP2R2C PTGER4 THBS4 VEGFC
Column: 12864_2024_10508_MOESM3_ESM.xlsx-Sheet1-Unnamed_163

Genes (5): LAMB2 PPP2R3A PTGFR TNC VEGFD
Column: 12864_2024_10508_MOESM3_ESM.xlsx-Sheet1-Unnamed_164

Genes (5): ATF2 LAMC1 PPP2R5B PTH TNN
Column: 12864_2024_10508_MOESM3_ESM.xlsx-Sheet1-Unnamed_165

Genes (5): CACNB3 LAMC2 PPP2R5D PTH1R TNR
Column: 12864_2024_10508_MOESM3_ESM.xlsx-Sheet1-Unnamed_166

Genes (5): CACNG6 LAMC3 PRKAA2 PTH2R TNXB
Column: 12864_2024_10508_MOESM3_ESM.xlsx-Sheet1-Unnamed_167

Genes (5): CDC25B LEF1 PRL QRFPR TRADD
Column: 12864_2024_10508_MOESM3_ESM.xlsx-Sheet1-Unnamed_168

Genes (5): LPAR1 MAP3K6 SGK2 TAAR2 WNT4
Column: 12864_2024_10508_MOESM3_ESM.xlsx-Sheet1-Unnamed_179

Genes (5): LPAR3 MAP4K1 SOS2 TAC1 WNT5A
Column: 12864_2024_10508_MOESM3_ESM.xlsx-Sheet1-Unnamed_180

Genes (5): LPAR5 MAPK12 SPP1 TAC4 WNT5B
Column: 12864_2024_10508_MOESM3_ESM.xlsx-Sheet1-Unnamed_181

Genes (5): LRP5 MAPK14 STK11 TACR1 WNT6
Column: 12864_2024_10508_MOESM3_ESM.xlsx-Sheet1-Unnamed_182

Genes (5): MAP2K2 NTF4 TCL1B THRA WNT7A
Column: 12864_2024_10508_MOESM3_ESM.xlsx-Sheet1-Unnamed_183

Genes (5): MAPK1 PTPN7 TEK THRB WNT7B
Column: 12864_2024_10508_MOESM3_ESM.xlsx-Sheet1-Unnamed_184

Genes (5): MAPK10 RAF1 THBS1 TRH WNT8B
Column: 12864_2024_10508_MOESM3_ESM.xlsx-Sheet1-Unnamed_185

Genes (5): MAPK3 RASGRP4 THBS2 TSHB WNT9A
Column: 12864_2024_10508_MOESM3_ESM.xlsx-Sheet1-Unnamed_186

Genes (5): MAPK8 RELB THBS3 TSHR WNT9B
Column: 12864_2024_10508_MOESM3_ESM.xlsx-Sheet1-Unnamed_187

Genes (5): ATP6AP1 MAPK9 TAOK2 THBS4 TSPO
Column: 12864_2024_10508_MOESM3_ESM.xlsx-Sheet1-Unnamed_188

Genes (5): ATP6V0C MAX TLR2 TRAF6 TSPO2
Column: 12864_2024_10508_MOESM3_ESM.xlsx-Sheet1-Unnamed_189

Genes (5): ATP6V1E1 MDM2 TLR4 UTS2 VEGFB
Column: 12864_2024_10508_MOESM3_ESM.xlsx-Sheet1-Unnamed_190

Genes (130): A1CF A2M A4GALT AADACL2 AADAT AAK1 AAMP AASDHPPT AASS AATF ABCA1 ABCA3 ABCB11 ABCC1 ABCC11 ABCC4 ABCC8 ABCD1 ABCD4 ABCE1 ABHD17B ABHD2 ABHD4 ABI1 ABI3BP ABL1 ABR ABRAXAS2 ACAA2 ACAD10 ACAD9 ACAN ACBD3 ACE ACER1 ACKR2 ACMSD ACO1 ACOX1 ACP6 ACTB ACTC1 ACTL6A ACTN1 ACTN2 ACVR1 ADAM17 ADAM9 ADAP1 ADCY3 ADCY5 ADCYAP1 ADCYAP1R1 ADGRB1 ADGRV1 ADH4 ADNP ADPRM ADRB1 AEBP1 AEN AFTPH AGO2 AGR2 AHR AICDA AIRE AJAP1 AKAP8L AKT3 ALDH1L1 ALDOB ALG13 ALKBH1 ALX1 AMBN AMBRA1 AMFR ANGEL1 ANKRD1 ANO6 ANPEP ANXA6 AOC1 APP APTX AQP1 AQR ARAP3 AREG ARF6 ARID1A ASB2 ASCC3 ASIC1 ATF4 ATG2B ATOH1 ATP12A ATP2C1 ATRX AXL BAMBI BCL6 BMAL1 BRCA2 BRS3 CACHD1 CACNA1F CCR1 CD200 CDC14A CDC14B CDK1 CFTR CHRNA1 CLVS1 CNGA2 COQ2 CTNS DCK HDAC1 IGF1R KCNA1 LMTK1 PDE10A SFXN1 SLC10A1 SLC1A1 SLC30A1
Column: 12864_2024_10508_MOESM4_ESM.xlsx-Sheet1-Unnamed_3

Genes (174): A2ML1 A4GNT AADACL3 AAK1 AAMP AASDHPPT ABAT ABCA12 ABCA3 ABCA4 ABCC1 ABCC11 ABCC2 ABCC8 ABCC9 ABCE1 ABI1 ABI2 ABI3BP ABL1 ABL2 ABLIM1 ABR ACAA2 ACAD10 ACAD8 ACAP1 ACAT2 ACBD3 ACE ACE2 ACER2 ACER3 ACKR3 ACO1 ACO2 ACOD1 ACP7 ACTN2 ACTR6 ACVR1 ACVR1C ACVR2A ACVRL1 ADAM10 ADAM15 ADAM9 ADAMTS15 ADAP1 ADAP2 ADAR ADCYAP1 ADCYAP1R1 ADD2 ADGRG6 ADGRL1 ADGRV1 ADIPOQ ADNP ADRB1 ADRB2 AEBP1 AFAP1 AFAP1L2 AGL AGO2 AGR2 AGTPBP1 AHR AHRR AHSA1 AIMP1 AIP AKAIN1 AKAP12 AKR1B1 ALDH1A1 ALDH1L2 ALG2 ALKAL1 ALKBH2 ALMS1 ALPK1 ALS2 ALX4 AMBRA1 AMER1 ANAPC4 ANGEL1 ANGEL2 ANKH ANKIB1 ANKRD1 ANO1 ANP32E ANXA13 ANXA6 ANXA9 AOC2 AP1B1 APLN APOA1 APP AQP1 AQP10 AR AREG ARFGEF1 ARID5A ARL2 ARX ASCC2 ASCC3 ASIC1 ASIC2 ATAD5 ATG4A ATP13A1 ATP2C2 ATRX ATXN3 AUNIP AXIN1 BDNF BIN1 BLM BLMH BMAL2 BMI1 BMPR2 BPTF BRAF C2CD2L CACHD1 CACNA1A CACNA1I CCDC22 CCDC88C CCK CCR1 CD47 CDC14B CDC42BPA CDK12 CDKN3 CDT1 CHADL CHP1 CHRNA10 CLOCK CLVS2 CNOT2 CNP COX10 CSF1R DAB2IP DAPP1 DCK ERAP1 GAL GC HCN1 HDAC11 IGF2R KCNA10 LMTK1 LRRC8A MFSD2A PDE11A SFXN2 SLC10A2 SLC1A2 SLC22A11 SLC30A2
Column: 12864_2024_10508_MOESM4_ESM.xlsx-Sheet1-Unnamed_4

Genes (189): AADACL4 AADAT AASDHPPT ABAT ABCA1 ABCA3 ABCA4 ABCA7 ABCB7 ABCC11 ABCC2 ABCC9 ABCD1 ABCE1 ABHD12B ABI2 ABI3BP ABL1 ABL2 ABLIM2 ACAD8 ACAD9 ACAN ACAP1 ACAP2 ACAT2 ACBD5 ACE2 ACER3 ACMSD ACO2 ACSL3 ACSM2B ACTN1 ACVR1C ACVR2A ADAM10 ADAM15 ADAM17 ADAMTS1 ADAMTS5 ADAMTSL4 ADAP1 ADAP2 ADCYAP1R1 ADGRG1 ADGRL2 ADGRV1 ADIPOR2 ADM ADNP ADPRM AEBP1 AEBP2 AFAP1L2 AFF3 AGL AGO2 AGRN AGRP AHR AIP AIPL1 AIRE AKAP1 ALDH18A1 ALDH1A2 ALKAL1 ALKAL2 ALKBH1 ALKBH8 ALMS1 ALOX5AP ALPL ALS2 AMER2 AMFR ANAPC5 ANGEL2 ANKRD1 ANKRD13A ANKRD27 ANO1 ANO10 ANPEP ANXA6 AP1G1 APBB3 APC APIP APLF APOA1 APOA4 APOD APTX AQP1 AQP11 AR ARAP1 AREG AREL1 ARF4 ARL8B ARNT ASCL1 ASIC2 ASIC4 ASIP ASPM ASXL1 ATF7 ATG4C ATP12A ATP13A3 ATP1A1 ATP1B1 ATP2A1 ATP7A ATRX ATXN3 AZIN1 BANK1 BAZ1B BCAR3 BCL3 BCL6 BLM BMAL1 BMP10 BRCA1 BRCA2 BRIP1 BSG BUB3 CACNA1A CACNA1C CALCRL CALD1 CASP8 CBX1 CBX5 CDH10 CDH17 CDK13 CDKN3 CDT1 CFTR CHD7 CHL1 CHRM2 CHRNA5 CIT CLCN3 CNOT1 COL11A1 CREBBP CTBP2 CTHRC1 CYLD DCUN1D4 DDR2 DENND1A DHDDS DNPEP DUSP1 ERAP2 FABP4 FCHSD2 GALR1 HCN1 HCN2 HDAC2 HIP1 IGFBP1 IL4I1 KCNA2 LMTK1 MFSD2A PDE10A PDE1A PLCB1 SFXN3 SLC10A1 SLC10A4 SLC11A1 SLC1A3 SLC26A1 SLC26A6 SLC30A3
Column: 12864_2024_10508_MOESM4_ESM.xlsx-Sheet1-Unnamed_5

Genes (214): AAK1 ABAT ABCA1 ABCA12 ABCA3 ABCA4 ABCB1 ABCB9 ABCC2 ABCC6 ABCD2 ABCE1 ABHD13 ABI1 ABL1 ABL2 ABLIM3 ABR ACAD9 ACADL ACAP2 ACBD3 ACBD6 ACCS ACE ACLY ACOD1 ACSM2B ACSM4 ACTA2 ACTN2 ACVR2A ACVR2B ADA ADAM10 ADAM11 ADAM17 ADAM9 ADAMTS1 ADAMTS15 ADAP1 ADAP2 ADGRB1 ADGRG1 ADGRV1 ADPRH ADRA2A AEBP1 AFF3 AGBL2 AGL AGO2 AGT AGTR1 AHR AHRR AIDA AIP AIRE AKAP10 AKAP9 ALDH1A1 ALDH1A3 ALG1 ALKAL1 ALKAL2 ALKBH2 ALOXE3 ALPL ALX1 AMBRA1 AMER1 AMER3 AMFR ANAPC7 ANGEL2 ANGPT1 ANK1 ANKRD1 ANKRD13D ANKRD27 ANO1 ANO10 ANO2 ANO6 ANXA6 ANXA9 AP1G1 AP1M1 AP2M1 APBB3 APC APC2 APIP APLF APOA5 APTX AQP1 AQP2 AR ARAP2 ARF4 ARG2 ARHGAP5 ARIH1 ARNT ARNT2 ARR3 ASH1L ASIC1 ASIC4 ASIC5 ATAD2 ATF3 ATG4D ATOH8 ATP12A ATP13A1 ATP13A5 ATP1A2 ATP2A3 ATP2B4 ATP7B ATXN1 ATXN7L3 AUH AXIN1 AXL BCAS3 BCL6 BCOR BLK BLM BLNK BMAL1 BMP15 BRCA1 BRD4 BRIP1 BTC BTRC CACNA1A CACNA1C CACNA1D CASD1 CAV2 CBL CBX3 CCDC47 CCDC51 CCKAR CDC45 CDH11 CDK14 CDK9 CEBPA CHD1L CHORDC1 CHP1 CHRM3 CHRNA6 CKS2 CLCN4 CLEC4G CNGA1 CNOT1 CNOT2 CNP CNTN1 COL13A1 CORO1A CPPED1 CSNK1D CTNS CTSS CYLD DCUN1D5 DDC DESI2 DHX9 DIRAS2 DUSP11 DVL2 EDN1 EED EGFR EP300 ERAP1 FDFT1 GALR2 GNAO1 HCN2 HCN3 HDAC3 HIP1 HIP1R IGFBP2 KCNA4 LAP3 LMTK1 MFSD2A MFSD2B PDE11A PDE1C PLCB2 SLC10A1 SLC10A2 SLC13A2 SLC15A3 SLC1A1 SLC1A6 SLC24A1 SLC26A9 SLC30A4
Column: 12864_2024_10508_MOESM4_ESM.xlsx-Sheet1-Unnamed_6

Genes (220): AASDHPPT ABAT ABCA1 ABCA12 ABCA3 ABCA4 ABCA5 ABCB4 ABCB9 ABCD1 ABCD3 ABHD17A ABL1 ABL2 ABLIM1 ABR ABRA ACADL ACADSB ACBD5 ACBD7 ACER3 ACOX1 ACSM2B ACSM4 ACSM5 ACTB ACTN1 ACVR1 ACVR2B ACVRL1 ADAM11 ADAM12 ADAM15 ADAM8 ADAMTS15 ADAMTS5 ADAP1 ADAP2 ADAR ADCY1 ADGRB1 ADGRG6 ADH4 ADRA2C ADRB1 AEBP2 AGBL2 AGBL3 AGO2 AHR AHRR AHSG AKAP11 AKAP6 AKIRIN1 ALDH1A2 ALDH1B1 ALDOB ALG10 ALKAL2 ALKBH5 ALS2 ALX1 ALX3 AMBRA1 AMER1 AMER2 AMHR2 ANGPT2 ANGPT4 ANK1 ANK3 ANKH ANKRD17 ANKRD27 ANKRD42 ANO1 ANO10 ANO2 ANO3 ANXA2 ANXA6 AP1S2 APBA1 APC APC2 APLF APOBEC1 APPL2 APTX AQP1 AQP7 ARAP3 ARF3 ARFGEF1 ARHGAP1 ARHGEF2 ARID5B ARNT2 ARRB1 ASB1 ASCC3 ASH2L ASIC1 ASIC2 ASIC5 ATAD2B ATF1 ATP10A ATP13A3 ATP1A1 ATP2A1 ATP2B1 ATXN3 AUH AVPR1B AXIN1 AXIN2 B4GALT1 BACH1 BAZ1B BBS1 BCOR BEX4 BHLHE40 BLNK BMAL1 BMP2 BMX BPTF BRD4 BTAF1 BTC BUD31 CA10 CACNA1C CACNA1D CACNA1E CACNA1F CBL CBLB CBX5 CDC73 CDH12 CDK15 CDK9 CEBPB CHAT CHD5 CHMP3 CHRM5 CHRNA7 CHUK CIT CKAP5 CLCN3 CLN5 CLTC CMKLR1 CNGA2 CNOT2 CNOT6 CNOT9 CNTN4 COL14A1 CPLX1 CREBBP CRKL CRY2 CTDP1 CTNS CUEDC1 CXCR4 DAG1 DCK DDB1 DESI1 DIRAS3 DNMT1 DVL3 ECHDC1 EDN2 EIF3F ELOC ENPP1 EPHA1 ERAP2 ESR1 FDPS FKBP6 GALR3 GPHB5 GSK3B GTF2B HCN3 HCN4 HDAC4 HIP1R IGFBP3 KCNA5 KIF16B LNPEP MMGT1 MPC1L PDE1A PDE2A PLCB3 RBP4 SLC10A1 SLC10A2 SLC10A4 SLC13A3 SLC15A4 SLC1A2 SLC1A7 SLC24A2 SLC26A3 SLC30A5 SLC37A1
Column: 12864_2024_10508_MOESM4_ESM.xlsx-Sheet1-Unnamed_7

Genes (234): ABCA1 ABCA12 ABCA3 ABCA4 ABCA6 ABCD1 ABCD2 ABCG1 ABCG5 ABHD12B ABHD17B ABL1 ABL2 ABLIM1 ABLIM2 ABRAXAS2 ACADSB ACAP1 ACBD6 ACMSD ACOT11 ACOX1 ACSL3 ACSM4 ACSM5 ACTBL2 ACTN1 ACTN2 ACVR1 ACVR1C ACVRL1 ADAM12 ADAM15 ADAM17 ADAM9 ADAMTS1 ADAMTS5 ADAP2 ADARB1 ADCY10 ADGRB3 ADGRE1 ADGRG1 ADRB1 AFF3 AFM AGAP1 AGBL3 AGRN AGT AGTPBP1 AHR AHRR AIRE AKAP12 AKAP9 AKT3 ALDH1A3 ALDH1L1 ALG11 ALKBH1 ALKBH8 ALPK1 ALX1 ALX3 ALX4 AMBP AMER2 AMER3 AMFR AMHR2 ANGPT4 ANKRD1 ANO1 ANO10 ANO2 ANO3 ANO4 ANTXR1 ANXA2 ANXA4 ANXA7 AP1G1 AP1S3 AP3B1 APBA2 APC2 AQP1 AQP9 AQR AR AREG ARF6 ARFGEF2 ARHGAP29 ARHGAP44 ARHGAP9 ARHGEF2 ARRB1 ARRB2 ASAP1 ASB12 ASIC1 ASIC2 ASIC4 ATAD2B ATAD5 ATF3 ATIC ATP10B ATP12A ATP13A4 ATP1A1 ATP1A2 ATP2A3 ATP2B2 ATRX B4GALT7 BACH2 BCAR3 BCL2L11 BDKRB2 BHLHE41 BLK BLMH BMAL1 BMAL2 BMP2 BMP3 BPGM BPNT1 BRCA2 BRD7 BRIP1 BTK CA10 CA12 CACNA1E CACNA1F CACNA1I CALD1 CAMKMT CBLB CCAR1 CCDC51 CCDC62 CDH13 CDH5 CDK5RAP3 CDYL CHD1 CHD6 CHRNA1 CHRNA9 CIT CLCN4 CLOCK CNGA3 CNOT1 CNOT6 CNOT6L CNTN5 COL15A1 COLEC10 CPEB3 CPLX2 CREBBP CRHBP CRKL CRY2 CTC1 CTDSP2 CTNS CUEDC2 DAB2IP DAG1 DDX1 DDX11 DESI2 DHX9 DUSP14 DYNC1LI1 E2F4 ECM1 EGF EIF3H ENO1 ENPP2 EPHA2 ESR2 ESYT2 FAHD1 FNTB FZD1 GAL GBP1 GCAT GCSAM GPR139 GRIK2 GTF3C4 HCN4 HDAC5 IGFBP4 JAK3 JOSD1 KCNA1 KCNA6 KCTD17 KDM8 KIF16B LANCL2 LMTK1 LOXL1 LTA4H MAP3K13 MAPKAP1 MPC2 PDE1C PDE3A PLCB4 RTBDN SLC10A2 SLC10A4 SLC11A1 SLC12A1 SLC17A1 SLC1A1 SLC1A3 SLC24A3 SLC26A4 SLC30A7 SLC32A1 SLC37A2
Column: 12864_2024_10508_MOESM4_ESM.xlsx-Sheet1-Unnamed_8

Genes (234): ABAT ABCA12 ABCA3 ABCA4 ABCA5 ABCA7 ABCD2 ABCD3 ABCG8 ABHD13 ABHD17C ABLIM1 ABLIM2 ABLIM3 ACAP2 ACBD7 ACE ACO2 ACOT7 ACOX1 ACOX2 ACSM5 ACTB ACTN2 ACTR2 ACVR1 ACVR1C ACVR2A ADAM15 ADAM17 ADAM19 ADAMTS15 ADARB2 ADCY2 ADCYAP1 ADGRB3 ADGRE3 ADGRG1 ADRB1 ADRB3 AFDN AGAP1 AGPAT3 AGTPBP1 AGXT2 AHR AHRR AHSG AIDA AIRE AKAP3 ALDH1B1 ALDH1L2 ALG12 ALPK1 ALX1 ALX3 ALX4 AMER3 ANAPC1 ANGEL1 ANGPTL4 ANK3 ANKRD54 ANO10 ANO2 ANO3 ANO4 ANO5 ANPEP ANXA2 AOC1 AP1M1 AP2A2 APBB2 APBB3 API5 APP APTX AR AREG ARFGEF3 ARHGAP1 ARHGDIB ARHGEF16 ARL4C ARRDC5 ARX ASAP1 ASB2 ASGR2 ASIC1 ASIC2 ASIC4 ASIC5 ASXL1 ATF4 ATM ATP10B ATP10D ATP13A5 ATP1A1 ATP2A1 ATP2B1 ATP2B3 ATP2B4 ATP4A ATRX AUH AXL BANK1 BAZ1B BCDIN3D BCL11A BGN BMAL2 BMP4 BMPR1A BMX BPNT1 BRMS1L BRS3 BTAF1 BTC BTRC C1QTNF1 CA12 CA14 CACNA1F CACNA1I CALB1 CAMK1D CAPN11 CAV3 CCDC62 CD226 CDC14A CDC37L1 CDH15 CDK6 CDKN2AIP CDYL2 CFTR CHD1L CHRNA1 CHRNA10 CHRNB3 CIART CIT CNDP1 CNGB1 CNOT1 CNOT2 CNOT6L CNOT8 CNOT9 CNTN6 COL16A1 COLEC11 CPEB4 CPLX4 CRAT CREBBP CRHR1 CRKL CSK CTDSPL CTNS CUL4B CXCR4 DDX11 DDX21 DDX3X DLC1 DLG4 DOK2 DUSP2 DYRK2 EGR1 EIF3F ELOF1 ENPP3 EP300 EPGN EPHA3 ESR1 EXOC1 FZD7 GAD1 GBP1 GGPS1 GHRH GPC1 GPR119 GPR171 GRB2 GRIK2 GRIK3 GSN HAT1 HDAC6 IGFBP5 JOSD1 KCNA10 KCNB1 KCTD21 LAP3 LEP LOXL3 LVRN MAP3K21 MAPKAP1 MINDY2 NCF4 NR1D1 PDE2A PDE3B PHLDA3 PLCD4 PODN SLC10A1 SLC10A4 SLC12A1 SLC12A2 SLC17A9 SLC19A1 SLC1A2 SLC1A4 SLC24A4 SLC25A28 SLC26A5 SLC30A8 SLC36A1 SLC37A4
Column: 12864_2024_10508_MOESM4_ESM.xlsx-Sheet1-Unnamed_9

Genes (239): ABCA3 ABCA4 ABCA5 ABCA6 ABCB1 ABCD3 ABCD4 ABCG1 ABHD15 ABHD4 ABL1 ABLIM2 ABLIM3 ACOT11 ACOX2 ACOX3 ACSL3 ACTC1 ACTN1 ACTR2 ACTR3 ACVR2A ACVR2B ACVRL1 ACYP1 ADA ADAM17 ADAM19 ADAM9 ADAMTS2 ADAP1 ADAT1 ADCY3 ADCYAP1R1 ADGRB3 ADGRL4 AFAP1L2 AFG1L AGAP1 AGAP3 AGPAT3 AGPAT4 AGT AHRR AIFM1 AIRE AKAP4 ALAS1 ALDH1L1 ALDH2 ALG13 ALKBH2 ALPK2 ALS2 ALX3 ALX4 AMER1 ANGEL2 ANGPT4 ANK1 ANO2 ANO3 ANO4 ANO5 ANO6 ANP32E ANPEP ANXA2 ANXA6 AP1S2 AP2B1 AP2M1 APBB3 APC APLN APLP2 AR ARAP1 ARHGAP44 ARHGEF10 ARHGEF16 ARID1A ARID3A ARL8B ARX ASAP1 ASB4 ASCL1 ASH2L ASIC2 ASIC4 ASIC5 ATF5 ATN1 ATP11B ATP1A1 ATP1A2 ATP2A3 ATP2B1 ATP2B2 ATP2B4 ATP8B1 BABAM2 BAD BANK1 BCAN BCAS3 BCL2 BCL6 BLM BMP2 BMP5 BMPR1A BMPR1B BOLL BTK CA14 CA3 CACNA1I CACNA1S CALCR CAMK2A CAMSAP2 CAMTA2 CAPN12 CAVIN2 CBL CCBE1 CCDC51 CCR1 CD109 CD248 CD40LG CD81 CDC14B CDH18 CDK1 CDK7 CHD1 CHD2 CHRNA10 CHRNA5 CHRNE CIZ1 CLOCK CNDP1 CNDP2 CNGB3 CNOT2 CNOT6 CNOT8 COL18A1 CPSF3 CREBBP CRELD2 CRHR2 CRY1 CSF2 CSNK2A2 CTCF CTDSPL2 DAPK1 DBH DCK DCLRE1A DCUN1D4 DDX3X DHX36 DSCAM DUSP22 DYRK1A EGF EIF3H ELP2 ENPP6 EPAS1 EPHA4 EPS8 ERBB4 ERCC4 ETS1 EXOC7 EXTL2 FBXW7 FYN GAD2 GEM GNAO1 GPR12 GPR37 GRIK3 GRIK4 HAP1 HCK HDAC7 HDAC8 IGFBP7 ITGB1 JAK2 KAT2A KCNA2 KCNB2 KCTD5 LNPEP LOXL4 LRP6 MAP3K7 METAP1 MINDY2 MINDY3 MYO1G NALCN NPPA NR1D2 PDE3A PDE4B PDSS1 PHLDA3 PLA2G4E PLCE1 RIGI SAMTOR SLC10A2 SLC10A7 SLC12A2 SLC13A1 SLC19A2 SLC1A3 SLC1A6 SLC22A1 SLC22A11 SLC23A1 SLC24A5 SLC26A6 SLC30A1 SLC36A2 SLC39A10 SLC4A1 SPTLC1
Column: 12864_2024_10508_MOESM4_ESM.xlsx-Sheet1-Unnamed_10

Genes (244): ABCA4 ABCA5 ABCA6 ABCA7 ABCB11 ABCG1 ABCG5 ABHD17A ABL1 ABL2 ABLIM3 ACACA ACOD1 ACOT7 ACOX3 ACOXL ACTA2 ACTN1 ACTN2 ACTR3 ACTR3B ACVR2B ACVRL1 ACYP2 ADAM10 ADAM15 ADAM19 ADAM2 ADAM8 ADAMTS20 ADAP2 ADAT2 ADCY4 ADGRV1 ADIPOQ ADRB2 AFAP1 AGAP1 AGAP3 AGFG1 AGPAT4 AGPAT5 AGTR1 AIFM2 AIP AK6 AKAP6 ALAS2 ALDH1L2 ALDH3A1 ALG2 ALKBH2 ALPK3 ALX1 ALX4 AMBP AMER2 ANK3 ANO3 ANO4 ANO5 ANO6 ANXA1 ANXA7 AOC1 AP1S3 AP2M1 APLF APLN APOA1 APOA5 APPL2 AR ARAP2 AREG ARHGDIB ARHGEF10L ARHGEF2 ARID1B ARID5A ARNT ASCL1 ASIC4 ASIC5 ATF1 ATF5 ATF6 ATG10 ATP11C ATP1A2 ATP2A3 ATP2B1 ATP2B2 ATP2B3 ATP2C1 ATP4A ATP6V1A ATXN3 ATXN7L3 AXIN1 BCL2 BDKRB2 BEST1 BFAR BHLHE40 BLMH BLNK BMP6 BMPR1A BMPR1B BPTF BSG BTG4 C2CD2L CA3 CA4 CACNA1S CACNA2D1 CAD CALCRL CAMK2B CAMSAP3 CAPN13 CBLB CBX5 CD81 CD93 CDC14A CDH19 CDK7 CDKN3 CENPF CFTR CHADL CHD5 CHORDC1 CHRDL1 CHRNA5 CHRNA6 CITED1 CLK1 CLVS1 CNDP2 CNGA2 CNOT6L CNOT9 COL1A1 CPA2 CPSF3 CRABP2 CREBBP CRNKL1 CRY1 CRY2 CSF3 CTCFL CWC27 CYP2R1 DAPP1 DCLRE1B DCTN4 DCUN1D5 DDX60 DERL1 DHX9 DIS3L DSCAML1 DUSP23 DUSP29 EDNRB EGFR EGLN3 ELP4 ENPP7 EP300 EPHA5 EREG ESR1 EXOC3L2 EZH2 FAM20C FER FRMPD4 GAB1 GABRA1 GADL1 GAP43 GNAI3 GOLT1A GPR83 GRB2 GRID2 GRIK4 HACL1 HCN1 HDAC8 HIF1A HINT1 IGFBPL1 IQGAP3 IRS1 KAT2B KCNA3 KCNC1 KIT KLHL13 LGALS3 LRRC8A LTA4H MAOA MAP3K8 MCU METAP1D MINDY3 MINDY4 MYOC NCF1 NPPB NR1H2 PDE3B PDE4D PDSS2 PKD2 PLA2G4A PLCG1 PLEK2 SLC10A4 SLC12A1 SLC12A4 SLC13A2 SLC13A3 SLC19A3 SLC1A6 SLC1A7 SLC22A2 SLC23A2 SLC24A1 SLC26A7 SLC30A2 SLC36A3 SLC39A11 SLC41A1 SLC4A10 SPTLC2
Column: 12864_2024_10508_MOESM4_ESM.xlsx-Sheet1-Unnamed_11

Genes (246): ABCA5 ABCA6 ABCA7 ABCB1 ABCB4 ABCG8 ABHD17B ABL2 ACACA ACAN ACE ACOT7 ACOX1 ACOXL ACTB ACTN2 ACTR2 ACTR3B ACVRL1 ADAM15 ADAM17 ADAM2 ADAM22 ADAMTS1 ADAMTS5 ADCK1 ADCY4 ADCY5 ADCYAP1 ADD1 ADGRB3 ADPRM ADRB1 AFAP1L2 AGA AGAP3 AGFG1 AGFG2 AGPAT5 AGPS AGRN AIRE AKAP7 AKIRIN1 ALAS1 ALB ALDH2 ALDH3B1 ALG5 ALX1 ALX3 AMER3 AMHR2 ANGPTL4 ANO4 ANO5 ANO6 ANPEP ANXA2 AP1G1 AP2A2 AP4B1 APLP2 APOA1 APOB APP APTX AQP6 ARAP1 ARAP3 AREG ARHGEF11 ARHGEF16 ARID3A ARID5B ARNT ARNT2 ASIC5 ATAD2 ATF1 ATF3 ATG3 ATOH1 ATP12A ATP2A1 ATP2B2 ATP2B3 ATP2B4 ATP2C2 ATP4A AVPR1B AXIN1 AXIN2 BCAS3 BCCIP BCL3 BEST3 BFAR BHLHE41 BICD1 BMP2 BMP7 BMPR1B BMPR2 BOD1 BRAP BRD1 BRD4 BRIP1 CA4 CA5A CABP4 CACHD1 CACNA1F CACNA2D1 CACNA2D2 CALCRL CAMK2D CAMKMT CAPN14 CAPN6 CCKAR CCND1 CD207 CD9 CDC14B CDH2 CEP120 CHD1 CHD6 CHRNA1 CHRNA6 CHRNA7 CLEC14A CLVS2 CNDP1 CNOT8 COL1A1 COL1A2 COMP CPA2 CPA4 CPNE9 CRKL CSF1R CTBP2 CUL3 CXXC1 DAB2IP DBT DCAF6 DCLRE1A DCT DDB1 DHX15 DHX9 DIS3L2 DMC1 DNA2 DNAJA1 DNAJB2 DUSP1 DUSP3 EIF3E EMB ENG EPGN EPHA6 ERBB2 ERLIN2 FAN1 FCHSD2 FES FIGLA FOXC1 FZD7 GAB2 GABRA2 GABRA3 GALNT1 GALR1 GATA2 GGCX GOSR2 GRAMD1B GRIK2 GRPR GSK3B HACL2 HCK HCN1 HCN2 HDAC1 HDAC9 IKBKB INSR JOSD1 KAT5 KCNA4 KCNC2 KLHL21 KPNB1 KRAS LARP6 LAT2 LDLRAP1 LRRC15 LVRN MAOB MAP3K9 MCUB METAP2 MFSD2A MINDY4 MRAP MYSM1 NDP NPPC NR1H4 PDE4B PDE5A PHLDA3 PLA2G4E PLCG2 PLEKHA4 PTAR1 SACK1B SCN10A SLC10A7 SLC12A2 SLC12A5 SLC13A3 SLC19A2 SLC1A7 SLC22A14 SLC24A2 SLC25A12 SLC25A17 SLC26A8 SLC2A1 SLC30A3 SLC38A2 SLC39A12 SLC41A3 SLC4A3 SPTLC3
Column: 12864_2024_10508_MOESM4_ESM.xlsx-Sheet1-Unnamed_12

Genes (253): ABCA6 ABCA7 ABCB1 ABCB11 ABCB5 ABCC1 ABHD12B ABHD17C ABTB2 ACAA2 ACACB ACAN ACAP1 ACE2 ACOX1 ACOX2 ACTBL2 ACTR2 ACTR3 ADAM17 ADAM22 ADAM23 ADAM9 ADAMTS15 ADAMTS8 ADCK1 ADCY7 ADD1 ADD2 ADGRB3 ADH4 ADK ADRB1 AFAP1L2 AFG1L AGFG1 AGFG2 AGMAT AIF1L AIFM1 AK6 AKAP8L AKT3 ALAS1 ALAS2 ALDH3A1 ALDH4A1 ALG6 ALS2 ALX1 ALX3 ALX4 AMPH ANKRD27 ANO5 ANO6 ANXA6 AP1M1 AP2M1 APLN APLP2 APOA5 APOH APP AQR AR ARAF ARAP2 ARFIP1 ARHGAP31 ARHGEF12 ARHGEF2 ARID3C ARNT2 ARRB1 ATAD2B ATF3 ATF4 ATP13A1 ATP1A1 ATP2A3 ATP2B3 ATP2C1 ATP8A1 AVP AXIN2 BACE1 BACH1 BARD1 BCL2L11 BCL9 BEST1 BEST4 BICD2 BIN1 BMAL1 BMP2 BMP8A BMPR1A BMPR2 BOD1L1 BRD4 BRD7 BSPRY BTAF1 CA5A CA5B CACHD1 CACNA1A CACNA1I CACNA2D2 CACNA2D4 CALB1 CALY CAMK2G CAPN15 CARHSP1 CARNMT1 CASS4 CAV1 CC2D1B CCDC170 CCDC88C CCKAR CCKBR CD200 CD209 CDH17 CDH20 CDKN3 CEBPB CEP135 CHD1L CHD7 CHRNA10 CHRNA7 CHRNA9 CNDP2 COL1A2 COL22A1 COL5A2 CPA4 CPA6 CPPED1 CPSF3 CSF1R CSK CTCF CTNNB1 CTSK CTSS DCLRE1B DDB2 DEGS1 DHX36 DLAT DNAJA2 DNAJC2 DPF2 DPYS DUSP10 DUSP4 ECM1 EP300 EPB41 EPHA7 ERBB3 ERCC3 ERCC4 ERI1 ESAM ESR1 ETS1 EXOC1 FAF1 FBXO31 FER FERMT2 FRK GAB3 GABRA3 GABRA4 GALK1 GALNT2 GALR2 GATA3 GDE1 GLI2 GOT1 GRAMD2A GRIK3 GSDMA GSG1 HCN2 HCN3 HCN4 HDAC1 HDAC3 HECTD3 IRS1 ITGA6 ITPR2 KAT6B KCNA5 KCNC3 KISS1R KLHL3 KSR1 LAX1 LMTK2 MAP4K2 METAP1 MFSD2A MIER1 MINDY2 MMP16 MPC1L MRAP2 MRAS MTTP MYSM1 NF1 NID1 NR1I2 OTUB2 PDE4D PDE6A PLA2G4E PLCH1 PLCZ1 PLEKHA5 PTH RABGGTA RNF43 RNLS SCN11A SLC12A4 SLC12A6 SLC16A12 SLC17A8 SLC19A3 SLC23A1 SLC24A3 SLC25A13 SLC25A23 SLC2A11 SLC30A4 SLC38A4 SLC39A14 SLC39A8 SLC4A5 SLC8A1 SPTSSA
Column: 12864_2024_10508_MOESM4_ESM.xlsx-Sheet1-Unnamed_13

Genes (247): ABCA7 ABCB1 ABCB11 ABCB4 ABCB7 ABCC11 ABHD13 ABHD2 ACADSB ACAP1 ACAP2 ACAT2 ACOD1 ACOX3 ACSL6 ACTR3 ACTR3B ACVR1 ADAM19 ADAM23 ADAM28 ADAMTS2 ADAMTS5 ADAMTS9 ADCY8 ADCYAP1 ADD2 ADHFE1 ADIPOQ ADK ADRA2A AFAP1L2 AGAP1 AGFG2 AGK AICDA AIF1L AIFM2 AKAP9 ALAS2 ALDH3B1 ALDH7A1 ALG8 ALPK1 ALS2 ALX3 ALX4 ANO6 ANP32E ANXA1 ANXA6 AP1S2 AP4E1 APBA1 APOB APOC3 APP AQP1 ARAP1 ARAP3 AREG ARF3 ARHGAP32 ARHGEF11 ARHGEF16 ARID4A ARX ASCC3 ASXL1 ATAD5 ATF4 ATF6 ATG14 ATM ATP13A3 ATP1A2 ATP2B1 ATP2B4 ATP2C2 ATP8B1 AWAT2 BAG4 BARHL1 BCL9L BCOR BDNF BEST3 BEX4 BICDL2 BMAL1 BMAL2 BMP8B BMPR1A BMPR1B BRAP BRCA2 BRD7 BRDT BSND BTC BTRC CA5B CA6 CACNA1A CACNA1C CACNA2D3 CACNB1 CAMK4 CAPN2 CASC3 CAV3 CBL CCDC181 CCR1 CD22 CD226 CD34 CDH13 CDH4 CDT1 CEMIP CEP250 CFTR CHD2 CHP1 CHRNA5 CHRNA9 CHRNB3 CMTR2 COL16A1 COL27A1 COL2A1 CPA2 CPA6 CPB1 CREB3L1 CRY1 CTDP1 CTH CTNNB1 CTSS DAG1 DCAF13 DCLRE1A DDR2 DDX1 DHX58 DIS3L DKC1 DNAJA3 DUSP11 DUSP5 EEF2 EGF ELP3 EP300 EPB41 EPHB1 ERBB4 ERCC3 ERI3 ESR2 EXOC7 EZH2 FAM111A FANCM FBXW7 FMR1 FYN GABRA4 GABRA6 GALNT3 GALR3 GATA6 GCK GDPD2 GGA1 GLDN GNB1 GRB2 GRIK4 GSDMA GSDMB GTF2B HAND2 HCN3 HCN4 HDAC5 HDC HELZ2 HIF1A HIP1R ITGAV ITPR1 KAT8 KCNA5 KCNA6 KCNC4 KLHL36 LDLRAP1 MAP4K3 MAPK3 METAP1D MFSD2B MINDY3 MPC2 NLK NMU NMUR1 NOD2 NPEPL1 NR2C1 NTN4 OGDH OTUB2 OTUD1 PDE5A PDE6C PHKA1 PITPNA PLCH2 PLEK PLEK2 PTHLH RAB10 RS1 RSPO3 SCN1A SLC12A5 SLC12A7 SLC16A14 SLC18A1 SLC1A1 SLC23A2 SLC24A4 SLC25A24 SLC25A38 SLC2A5 SLC30A5 SLC38A5 SLC39A6 SLC4A1 SLC4A7 SLC8A2 SPTSSB UBIAD1 VCAM1
Column: 12864_2024_10508_MOESM4_ESM.xlsx-Sheet1-Unnamed_14

Genes (251): ABCB1 ABCB11 ABCB4 ABCB5 ABCB9 ABCD1 ABHD15 ABHD3 ACAA1 ACAP2 ACCS ACE ACOT7 ACOXL ACTN1 ACTR3B ACTR6 ACVR1C ACVRL1 ADAM28 ADAM29 ADAM9 ADAMTS20 ADAT2 ADCY9 ADGRG1 ADI1 ADIPOQ ADRB1 AGAP1 AGAP3 AGK AIF1L AIFM3 AK1 AKAP7 AKT3 ALB ALDH4A1 ALDH9A1 ALG9 ALKAL1 ALPK2 ALX4 AMDHD1 ANKRD27 ANTXR1 ANXA1 ANXA10 ANXA6 AP1S3 APBA2 APH1B APOH APP AQP1 AQP10 AR ARAP2 ARF4 ARFGEF1 ARFIP1 ARHGAP9 ARHGEF12 ARHGEF17 ARID5A ARX ASCL1 ASIC1 ASXL1 ATAD5 ATE1 ATF6 ATF7IP ATG16L1 ATOH1 ATP13A4 ATP2A1 ATP2B2 ATP2C1 ATP4A ATP8B2 ATR AVP AZU1 BARHL2 BCL2 BEST4 BFAR BMAL2 BMP10 BMPR1B BMPR2 BRCA1 BRCA2 BRDT BTC BTRC C2CD2L CA6 CA7 CAB39 CACNA1C CACNA1D CACNA2D4 CACNB2 CAMSAP2 CAPN3 CBX1 CCBE1 CCDC66 CCR2 CD247 CD2AP CD40LG CDC27 CDH5 CDK7 CELF2 CFTR CHD5 CHI3L1 CHRNA6 CHRNB3 CHRNE CIT CITED1 CLINT1 CMKLR1 CNNM4 CNP COL28A1 COL3A1 COQ3 CPA4 CPB1 CPB2 CTCF CTDSP2 CTNNB1 CUBN DACT1 DAO DCLRE1B DCN DDX10 DDX54 DHX9 DIS3L2 DNAJB12 DUSP14 DUSP6 DYRK1A EBP EED EEFSEC EGFR EP300 EPGN EPHB2 ERCC4 EREG ESRRB EXOSC10 FBXW7 FNTA FOXO3 FRMPD4 FUBP3 GABRA6 GABRB1 GALNT4 GDPD5 GGA3 GHR GLYR1 GNB2 GNPNAT1 GSDMB GSDMD GTF2F1 HBEGF HCK HCN1 HCN4 HDAC1 HDAC3 HDAC6 HELB HIF1A HMGA1 HNRNPU HTT IGSF9 IQGAP1 ITGB3 ITPR2 KCNA1 KCNAB1 KCNE1 KCNH2 KLHL9 LRRK2 MAP4K5 METAP2 METTL8 MINDY4 MLPH NCK2 NMUR2 NPAS2 NPEPPS NPPA NR2C2 OGDHL OTUD1 OTUD3 PAG1 PDE6A PDE6H PITPNB PLCL1 PLEK2 PLEKHA4 PTPN11 PXDN RAB14 RTBDN RYK SCN2B SESTD1 SFXN1 SIRT1 SLC10A1 SLC12A6 SLC12A8 SLC16A4 SLC18A2 SLC1A2 SLC24A5 SLC25A19 SLC25A25 SLC2A8 SLC30A7 SLC32A1 SLC38A2 SLC39A8 SLC4A10 SLC4A8 SLC6A1 SLC8A3
Column: 12864_2024_10508_MOESM4_ESM.xlsx-Sheet1-Unnamed_15

Genes (256): ABCB11 ABCB4 ABCB5 ABCB7 ABCC1 ABCD2 ABHD17A ABHD4 ACAT1 ACE ACE2 ACLY ACOX1 ACTN2 ACVR1 ACVR2A ADAM10 ADAM29 ADAMTS5 ADD1 ADGRB1 ADH4 ADM ADO ADRB2 AGAP3 AGFG1 AK1 AK2 AK6 ALDH5A1 ALDOB ALKAL1 ALKAL2 ALKBH2 ALPK1 ALPK3 AMDHD2 ANKRD1 ANLN ANXA11 ANXA2 ANXA6 AOX1 AP2A2 APBB2 APP APPBP2 AQP1 AQP11 ARAP1 ARAP3 ARF4 ARF5 ARFGEF2 ARHGAP32 ARHGEF18 ARID4A ARID5B ARRB1 ARX ASAP1 ASCL1 ASH1L ASIC1 ASIC2 ASXL1 ATF4 ATF7IP2 ATOH1 ATOH8 ATP10A ATP13A5 ATP2A3 ATP2B3 ATP2B4 ATP2C2 ATP7A ATP8B3 ATRX AURKB AWAT2 BARX2 BDNF BECN1 BIRC6 BMP15 BMP4 BMPR2 BRD4 BSND BTC CA7 CA8 CAB39L CACNA1D CACNA1E CACNB1 CACNB4 CALCRL CAMSAP3 CAPN5 CASD1 CAV1 CBL CBX1 CBX3 CCDC88C CCR5 CD28 CD3E CD4 CD47 CDH2 CDH6 CELF4 CHD1 CHD6 CHERP CHID1 CHRNA7 CHRNE CLCN2 CLCN3 CLTA CNRIP1 COL2A1 COL4A1 COL4A3 COQ5 CPA6 CPB2 CPD CPNE9 CRHBP CSF1 CTDSPL CUX2 CYP2R1 DAB2 DCK DCLRE1C DDO DDR2 DDX11 DDX20 DICER1 DMP1 DNAAF4 DNAJB14 DRD1 DUSP14 DUSP16 DUSP7 DYRK1B EBPL EFL1 ELOC EPHA1 EPHB3 ERAP1 ERI1 ESCO1 ESRRG EXOC2 FZD7 GABRB1 GABRB2 GHRHR GHRL GNB4 GPCPD1 GPRIN1 GRHL1 GSDMD GYG1 HABP4 HAVCR1 HCN2 HDGF HELQ HERC5 HES1 HK1 HMCES ING1 IQGAP2 ISG20 ITGA1 ITGB4 ITK JAM3 KCNA10 KCNAB2 KCNE2 KCNK1 KCNQ1 KDM1A LINGO1 MACROH2A1 MAPK1 MAPK3 MCOLN2 MMP16 MSH2 MSH4 MSL3 MYBPC1 MYSM1 NBAS NEDD4 NPBWR1 NR2E3 NR3C1 NTS OTUD3 OTUD4 PCYT1B PDE6C PDE7A PEPD PGR PIK3R1 PITPNM1 PLCL2 PLEKHA1 PLEKHA5 PRKN RAB17 RACK1 RPSA SCN3A SDCBP SFXN1 SFXN2 SIRT2 SLC10A2 SLC12A7 SLC12A9 SLC16A5 SLC1A1 SLC1A4 SLC22A6 SLC25A12 SLC25A32 SLC25A4 SLC2A9 SLC30A8 SLC36A1 SLC38A4 SLC39A1 SLC4A3 SLC6A11 SLC8B1 SNX14 SOCS2
Column: 12864_2024_10508_MOESM4_ESM.xlsx-Sheet1-Unnamed_16

Genes (257): ABCB4 ABCB5 ABCB7 ABCB9 ABCC11 ABCD3 ABHD17B ABHD6 ACE2 ACER3 ACOD1 ACSL6 ACSM2B ACSM3 ACVR2A ACVR2B ADAM10 ADAM7 ADAMTS8 ADAMTSL4 ADAP1 ADD2 ADRA2A ADRB1 AEBP1 AFAP1L2 AGFG1 AGFG2 AGMO AK2 AK3 ALDH6A1 ALKAL2 ALKBH1 ALOX5AP ALPK2 ALX1 AMHR2 AMPD1 ANTXR1 ANXA13 AOC1 AP2M1 APBB3 APLP2 APTX AQP10 AQP2 ARAP2 ARF6 ARFGAP3 ARHGAP9 ARHGEF19 ARID5A ARNT ARPC2 ARRB2 ARRDC4 ART1 ASCL1 ASIC2 ASIC4 ASXL1 ATF1 ATF4 ATG2B ATN1 ATOH8 ATP10B ATP1A1 ATP2B1 ATP2B4 ATP4A ATP7B ATP8B4 AVP AZU1 BACH1 BATF BBS1 BCDIN3D BCR BICD1 BLZF1 BMP10 BMP2 BRAP BRCA2 BRD7 BTC CA8 CA9 CAB39 CACNA1E CACNA1F CACNB2 CACNG1 CACYBP CAPN6 CAT CBR4 CBX3 CBX5 CCDC186 CCDC80 CCNB1 CCR6 CCSER2 CD81 CDC42 CDH5 CDH7 CDK5RAP2 CELF5 CFLAR CFTR CHD1L CHD7 CHRNA9 CLCN3 CLEC12A CLTC CNGA1 COIL COL3A1 COL5A1 COMP CPB1 CPD CPE CPPED1 CRHR1 CRIM1 CSF2 CTDSPL2 CTNNB1 CXXC1 DAB2IP DACH1 DBH DDX1 DDX18 DHX36 DNAJB2 DRD2 DROSHA DSPP DUSP16 DUSP2 DUSP9 DYRK2 ECH1 ECM1 EIF1 ENO1 EP300 EPHA2 EPHB4 ERBB4 ERI3 EXOC5 GABRB2 GABRB3 GC GCAT GLP1R GNB5 GPLD1 GRAMD2A GRB2 GREM1 GRHL2 GRIK2 HCN3 HDAC1 HDAC6 HIF1A HIP1R HK2 HNRNPU HSPA8 IGHMBP2 IMPA1 ING2 INSM1 ISG20L2 ITGA11 JAK1 KAZALD1 KCNA2 KCNB1 KCNE3 KIF16B KMT5A KRT18 LEF1 LRRC4C MAPK10 MCOLN3 ME1 MED17 MSH6 MYL9 NAA40 NCK2 NPEPL1 NPFFR1 NR2F2 NSF NUS1 OTUB2 OTUD4 OTUD5 PACRG PCF11 PDE6H PDE7B PITPNA PITPNM2 PLCG2 PLCZ1 PLEKHA2 PLEKHF1 PMCH PPARD RAB21 RBX1 RDH11 RUFY1 SCN3B SFRP1 SFXN2 SFXN3 SHH SIRT4 SLC10A4 SLC12A8 SLC13A1 SLC16A7 SLC1A2 SLC22A8 SLC25A12 SLC25A13 SLC25A41 SLC2A1 SLC31A1 SLC36A2 SLC38A5 SLC39A13 SLC45A1 SLC4A5 SLC6A12 SLC9A1 SNX1 STX16 TLN2 TYK2
Column: 12864_2024_10508_MOESM4_ESM.xlsx-Sheet1-Unnamed_17

Genes (259): ABCB5 ABCB7 ABCB9 ABCC1 ABCC12 ABCD4 ABHD17C ACAA2 ACER3 ACLY ACOT7 ACSM4 ACTN1 ACVR2B ACVRL1 ADAM7 ADAM8 ADAMTS9 ADAP2 ADCY4 ADD2 ADRA2C AFAP1 AFM AGAP1 AGFG2 AGRP AGTPBP1 AIFM1 AK3 AK4 ALDH3A2 ALDH7A1 ALPK3 ALS2 ALX3 AMPD3 ANAPC11 ANGPT1 ANXA2 ANXA6 AP4E1 APEX2 APLP2 APOA1 APOC3 AQP11 AQP4 AR ARAF ARAP3 ARF3 ARHGAP1 ARHGDIB ARHGEF2 ARID5B ARNT2 ARPC5 ARRDC5 ART3 ASAP1 ASCL5 ASIC4 ASIC5 ASIP ASXL2 ATF3 ATF7 ATOH8 ATP10D ATP1A2 ATP2B2 ATP2C1 ATP7A ATP9B ATXN7L3 BACH1 BACH2 BBS10 BCAN BCL11B BICD2 BIN1 BLM BMP15 BMP2K BMP3 BRCA1 BTK BUD31 CA9 CAB39 CAB39L CACNA1F CACNA1I CACNB4 CACNG2 CAMSAP2 CAPN7 CASD1 CBX5 CCKAR CCNK CCR7 CD9 CDC42EP2 CDH8 CDK5RAP2 CDYL CERS3 CFAP221 CHCHD3 CHD2 CHD9 CHL1 CHRNB3 CLCN2 CLCN4 CLEC12B CLEC14A CLEC3B CNGA2 COL4A1 CORO1A CPB2 CPE CPEB2 CPM CPNE3 CRHR2 CRYBG3 CTDP1 CTNNA1 CUL3 CXADR CXCL12 DAB2 DDC DDX20 DENND1A DIAPH1 DIMT1 DIS3L DLX4 DNAJB6 DNAJC6 DRD3 DUS2 DUSP19 DUSP3 ECI2 EGFR EIF2S1 EP300 EPHA3 EPHB6 EPM2A EREG ESR1 EXO1 FBLN2 FERMT2 FOXP3 GABRB3 GABRD GADD45A GLP2R GNPNAT1 GRAMD1A GRB10 GRHL3 GRIK3 GSDMA HADHB HBEGF HCK HCN4 HERC2 HNRNPU HSD17B12 IGF2R IGFBP6 IGHMBP2 ITGA2 JAK2 KAT8 KCNA3 KCNB2 KCNE4 KCNJ1 LAP3 LOX LYN MAPK15 MAPKAP1 MCM3 MDFIC MDM2 MITF MLYCD MPPE1 MYLK2 NAA50 NALCN NBN NCOA1 NEXN NPEPPS NPFFR2 NR3C1 OTUD1 OTUD5 OTUD6A PAN3 PCIF1 PDE7A PDE8A PEX5L PGGT1B PICALM PITPNB PLCD1 PLEKHA4 PLTP PPEF2 PTPN11 QRFP RAB22A RARA RS1 SCN4A SFXN3 SFXN5 SIRT5 SKAP1 SLC10A7 SLC12A9 SLC13A2 SLC16A8 SLC1A3 SLC25A13 SLC25A14 SLC25A5 SLC2A8 SLC31A2 SLC36A3 SLC39A2 SLC45A2 SLC4A11 SLC4A7 SLC5A8 SLC6A13 SLC9A2 SLIT2 SNX2 TPCN1 TRHDE VIP WNT1
Column: 12864_2024_10508_MOESM4_ESM.xlsx-Sheet1-Unnamed_18

Paper: PMC11167949 (part 2 of 24)
